Paper: PMC11358414
Gene lists read by software from the paper's tables and supplementary files (Rummagene). Names were converted to human gene symbols, whatever the organism studied; row order is not kept.

Column: 41467_2024_51664_MOESM1_ESM.pdf-19-Unnamed_0; 41467_2024_51664_MOESM1_ESM.pdf-20-Unnamed_0
Genes (5): FZD6, FZD5, FZD3, SMO, FZD4
